Paper: PMC9817248
Gene lists read by software from the paper's tables and supplementary files (Rummagene). Names were converted to human gene symbols, whatever the organism studied; row order is not kept.

Column: 40104_2022_807_MOESM3_ESM.docx-0-Gene
Caption: Primers were designed using BLAST [16] or Primer **3**  Additional file 3: Table S3. RT-qPCR primers in this study
Genes (15): AICDA, GAPDH, HMBS, IL10, IL2, IL4, IL6, STAT3, TLR1, TLR2, TLR3, TLR4, TLR5, TLR7, TNFSF13B
